Source: Rummagene, which extracts columns of genes from supplementary tables. Genes are given as human symbols even where the study used another organism, and not in the table's order.

Genes (14): ADRB2 CAT EPHX1 GPX1 GSTM1 GSTM3 GSTP1 ICAM1 MMP9 NOS3 NQO1 SCGB1A1 TGFB1 TNF
Column: v1.xml-Table_2-1

Genes (13): ADRB2 CAT EPHX1 GPX1 GSTM1 GSTM3 GSTP1 ICAM1 MMP9 NOS3 NQO1 SCGB1A1 TNF
Column: v1.xml-Table_3a-SNP_Gene; v1.xml-Table_3b-SNP_Gene

Paper: PMC4106669
